Paper: PMC8535419
Source: Rummagene, which extracts columns of genes from supplementary tables. Genes are given as human symbols even where the study used another organism, and not in the table's order.

Column: genes-12-01493.nxml--Unnamed_0
Caption: myriad of genes and many syndromes associated with ciliopathies [5,7]. See Figure 2 and **Table 1**  Ciliopathy Genes of ParameciumBBS1ARL6TTC8C12orf58TRIM32C4orf24WDPCPLZTFL1BBIP1IFT27/RABL4MKS1TMEM216TMEM67 or MeckelinJBTS3 or JouberinMKS9MKS10TCTN1, TCTN2, and TCTN3JBTS20, OFD3, or MKS11JBTS14NPHP1POC10IQCB1NPHP3NPHP6, MKS4, BBS14NPHP8 or MKS5IFT38/40Tg737IFT139
Genes (36): ARL6, B9D1, B9D2, BBIP1, BBS10, BBS12, BBS2, BBS4, BBS5, BBS7, BBS9, CEP290, CFAP300, IFT140, IFT172, IFT27, IFT46, IFT57, IFT80, IFT81, IFT88, IQCB1, LZTFL1, MKKS, NPHP4, RPGRIP1L, TMEM107, TMEM17, TMEM218, TMEM231, TMEM237, TMEM67, TRIM32, TTC12, TTC8, WDPCP

Column: genes-12-01493.nxml--Name
Genes (19): ARL6, B9D1, B9D2, BBIP1, BBS1, BBS10, BBS12, IQCB1, LZTFL1, MKS1, NPHP1, NPHP3, NPHP4, TMEM216, TMEM237, TRIM32, TTC21B, TTC8, WDPCP
